Paper: PMC7894541
Source: Rummagene, which extracts columns of genes from supplementary tables. Genes are given as human symbols even where the study used another organism, and not in the table's order.

Column: IJC-148-1452-s003.xlsx-Table_S3-Unnamed_1
Caption: 3. For a detailed summary of mutations identified at baseline and EOT see (Table **S3**)  Table S3 Summary of mutation analysis using SureSelect  Click here for additional data file
Genes (28): APC, BRAF, CXCR1, CXCR4, DDR2, EPHA2, FLT1, FLT4, HGF, IGF1R, JAK2, KDR, KIT, KRAS, NFKB1, NRAS, NRP1, PDGFRA, PDGFRB, PIK3CA, PLG, PTEN, PTGS2, RET, SMAD4, TEK, TP53, VWF
